Paper: PMC5708641
Gene lists read by software from the paper's tables and supplementary files (Rummagene). Names were converted to human gene symbols, whatever the organism studied; row order is not kept.

Column: pone.0188540.s004.xlsx-Sheet2-HP
Caption: Scoring results from each of the proteins examined in the protein atlas.This file lists the number of antibodies that were used, the number of cortex samples reviewed per protein, and the number of samples for which astrocyte, vessel or neuronal staining was found. A binary score is also shown (0 for not present and 1 for present).(XLSX)  Click here for additional data file
Genes (421): AADACL2, ABCA4, ADAMTSL2, ADH4, ADH5, AKAP17A, AKR1B10, AKR1C4, ALPK2, ANKRD13B, ANKRD35, APCDD1L, APRT, ARC, ARHGAP11A, ARHGEF15, ARMCX6, ARMH1, ASB12, ASPH, ATAD3A, ATG9A, ATL1, AVPR1B, B3GNT6, BAZ1A, BPIFA1, BRINP2, C1orf122, C1orf174, C2CD4A, C6orf89, CACNA1E, CALM1, CAPN8, CAPZA2, CARD11, CASTOR2, CCDC152, CCDC167, CCDC69, CCT8L2, CD247, CD2AP, CD3E, CEP290, CES1, CFAP299, CFAP43, CFD, CHAMP1, CHML, CHSY3, CIPC, CLEC4C, CLEC9A, CNGA1, CNOT7, COLGALT2, COPS8, COX20, CR1, CR1L, CSAG1, CSF2RA, CTNND1, CTR9, CYP2A13, CYP2A7, CYRIA, DCAF12, DCAF12L1, DCAF12L2, DCLRE1A, DDRGK1, DDX42, DEFB107B, DENND4B, DLGAP2, DLL1, DMD, DNM3, DRC8, DZIP3, ECI2, EGFL6, EIF1AY, ELOVL2, EME2, ENTPD7, EPS8L3, ERO1A, F5, F8A1, F8A2, FAM114A1, FAM169A, FAM25G, FAM3D, FAM47C, FAN1, FCHSD1, FICD, FKBP1C, FOXJ3, GET3, GFPT1, GJC2, GK, GLMP, GP1BB, GPAA1, GPATCH3, GPN1, GPRASP1, GPRASP3, GPX6, GRIN3A, GRK5, GRK6, GRM3, H2AB1, H2AB2, H2AC16, H2BC12, H3C1, H4C12, H4C13, H4C16, H4C5, H4C6, H4C9, HELZ, HES5, HIBCH, HLA-DRB5, HMGN2, HMGN5, HOXC4, HOXC6, HRNR, HSD17B11, HSPB9, HYLS1, IFNA1, INF2, INKA2, INPP5F, IPO9, IRAK4, ITGBL1, ITPRIPL1, ITSN2, KCNRG, KEL, KIAA0753, KIF13B, KIFBP, KLHDC1, KLHL9, KPLCE, KRTAP13-1, KRTAP4-1, KRTAP4-5, KRTAP4-6, KRTAP9-9, KTI12, L1CAM, L3MBTL3, LDB1, LEKR1, LHFPL5, LPA, LPAR1, LRBA, LRIG2, LRRC10, LRRTM3, LTN1, MAFK, MAGEA1, MAGEB3, MAGEE1, MAK16, MAN1A2, MAP1LC3C, MAP3K3, MB, MBP, MCMBP, MDM4, MEIG1, MFAP3L, MIER1, MMP17, MPZL1, MRPL42, MSRB1, MT-CO2, MT-CYB, MT1F, MTOR, MUC2, MYL4, MYO1C, NAGA, NCOA6, NKIRAS1, NOL8, NOS1AP, NRAP, NRARP, NTRK1, NUDT16, NUP62CL, OCLN, ODAD3, OGA, OPA1, OR10G6, OR10R2, OR10Z1, OR1S2, OR2L2, OR2L3, OR2M2, OR2T5, OR2T6, OR52M1, OR5B17, OR5B21, OR5D13, OR5H2, OR8B4, OR8G1, OSTC, OXCT2, PADI6, PAPSS2, PAX9, PCDH20, PHETA1, PHF2, PIM3, PJA2, PLCG2, PLN, PLXNB3, PNMA5, POTEH, POU3F3, PPIAL4C, PPP1R14C, PRB3, PRC1, PRIM1, PRMT6, PSAP, QRICH1, R3HDM4, RASGEF1A, RASSF9, RCSD1, RD3, RORB, RPE, RPL10A, RPL12, RPL23A, RPL37A, RPL39, RPL41, RPS4X, RPS6KL1, RTP2, RUNDC1, RUSC2, RYR2, RYR3, S100A10, S100A6, SAXO5, SCAMP5, SCGB1D4, SDAD1, SELENOM, SELENOT, SFI1, SFMBT2, SFT2D1, SGMS1, SGTB, SH2D1B, SH3BGRL2, SHISA4, SIRAL1, SIRPA, SKIC3, SLC22A12, SLC22A6, SLC29A3, SLC34A3, SLC5A3, SLC9A6, SLC9A8, SMC5, SMG5, SMOC1, SMURF1, SOWAHA, SOWAHC, SPANXA2, SPANXC, SPG7, SPOUT1, SPRED2, SREBF2, SSX4B, STK39, STKLD1, STUM, STYX, SUCNR1, SULT1C2, SULT1C4, SVIP, SYCP1, SZT2, TAF13, TAFA2, TAT, TATDN3, TBKBP1, TCAF1, TEAD4, TFDP1, TGM2, TLK1, TMA16, TMEM116, TMEM184B, TMEM207, TMEM229B, TMPRSS11F, TOGARAM1, TOP1, TOR4A, TOX, TPM2, TSEN15, TUBA3C, TUBB3, TUSC1, TXNRD1, TXNRD3, TYW1, UBL5, UCKL1, UGT2B17, UNC13B, UVRAG, VPS13A, WDHD1, WWP2, YTHDF2, ZBTB14, ZFP2, ZKSCAN8, ZNF121, ZNF181, ZNF248, ZNF251, ZNF26, ZNF273, ZNF277, ZNF28, ZNF280B, ZNF311, ZNF334, ZNF335, ZNF347, ZNF358, ZNF43, ZNF44, ZNF442, ZNF460, ZNF461, ZNF480, ZNF485, ZNF511, ZNF521, ZNF525, ZNF534, ZNF536, ZNF544, ZNF560, ZNF568, ZNF583, ZNF585B, ZNF587, ZNF607, ZNF627, ZNF649, ZNF652, ZNF667, ZNF677, ZNF69, ZNF71, ZNF737, ZNF770, ZNF780A, ZNF789, ZNF790, ZNF808, ZNF81, ZNF813, ZNF823, ZNF830, ZNF84, ZXDA, ZXDB
